Source: Rummagene, which extracts columns of genes from supplementary tables. Genes are given as human symbols even where the study used another organism, and not in the table's order.

Genes (7): WNT2 AREG FGF12 VEGFA HBEGF WNT5A IGF2
Column: mmc1.docx-6-Gene; mmc1.docx-6-Fold_change

Paper: PMC11077624
